Paper: PMC9303526
Source: Rummagene, which extracts columns of genes from supplementary tables. Genes are given as human symbols even where the study used another organism, and not in the table's order.

Column: JTH-20-684.nxml--Gene_names
Caption: hours before they underwent surgery. Citrate plasma and EDTA plasma was collected, centrifuged at **2**  Top discriminating proteins between VTE cases and controls following traumatic lower‐leg injury or knee arthroscopyAPOC3ATRNAPOC4APOC2F13BF2APOBAPOESERPINF2B2 MAFMC1QC
Genes (11): AFM, APOB, APOC2, APOC3, APOC4, APOE, ATRN, C1QC, F13B, F2, SERPINF2
